Paper: PMC9420680
Source: Rummagene, which extracts columns of genes from supplementary tables. Genes are given as human symbols even where the study used another organism, and not in the table's order.

Column: 41374_2022_800_MOESM1_ESM.docx-2-Gene
Caption: Mucosal biopsy specimens were collected from healthy control (HC) subjects (n = **1**)  Supplementary Tables
Genes (7): HTR4, TPH1, HTR7, GAPDH, NTRK1, TPH2, NGFR
